Paper: PMC4771175 (part 5 of 21)
Source: Rummagene, which extracts columns of genes from supplementary tables. Genes are given as human symbols even where the study used another organism, and not in the table's order.

Column: pcbi.1004765.s016.xlsx-A_Reactome_gene_lists-NUP210
Genes (579): ABCC11, ABCC2, ABCG1, ACADL, ACOT6, ACSL4, ACVR1C, ADAMTS18, ADAMTS8, ADAMTS9, ADAMTSL1, ADCY7, ADGRE1, ADORA2B, ADRA2B, AGAP2, AGO1, AGO3, AGTR2, AHCY, AIMP1, AKAP9, AKT2, AMDHD1, ANAPC7, AP1M2, AP2A1, AP2A2, AP2M1, AP4S1, APLNR, AQP9, ARCN1, ARHGAP11B, ARHGAP25, ARHGEF9, ARL2BP, ARPC5, ARRB2, ASB2, ASPN, ATG12, ATP10D, ATP2A2, ATP6V0E2, ATP6V1F, ATP6V1G1, ATP6V1G2, ATR, AVPR1A, AVPR2, B3GAT3, B4GALT5, B4GAT1, B9D2, BANF1, BAZ1B, BBS2, BBS9, BCL9L, BEST4, BIRC3, BIRC5, BLOC1S4, BMF, BRAF, BRAP, BRPF3, BTC, BTRC, BUB3, C3AR1, CACNB2, CACNG2, CAD, CALM1, CAMK2G, CASP2, CASP3, CBL, CCKAR, CCNA1, CCND3, CCNE1, CCNH, CCNT1, CCR1, CD3D, CD55, CD80, CDC20, CDC26, CDC42, CDH17, CDH5, CDH8, CDK2, CDKN1B, CDKN2B, CEACAM6, CEL, CENPH, CENPI, CEP290, CEP41, CEP63, CEP76, CERS2, CFI, CFL1, CHKA, CHMP3, CHPT1, CHSY1, CHUK, CLDN8, CLOCK, CLSPN, CLTC, CNGA2, CNGB1, COL21A1, COL22A1, COL5A1, COL6A2, COX11, COX18, COX4I1, CPSF7, CREBBP, CRK, CSF2, CSF2RA, CSF2RB, CSK, CSNK2A1, CTSK, CTSV, CTSZ, CUL1, CXCR4, CYCS, CYP11A1, CYP2C18, CYP3A7, CYP4A22, DCX, DDB1, DDB2, DDIT3, DEFB114, DEFB123, DHFR, DHFR2, DHX9, DLD, DNA2, DNAJB1, DNAJC8, DOCK2, DOCK3, DPM1, DSG3, DUSP3, DVL2, DYNLL1, E2F5, ECSIT, ECT2, EEF2, EFNB2, EGF, EIF2S3, EIF3K, EIF4A2, EIF4E3, EIF4EBP1, EIF4G1, ELP6, EME2, EPHB4, ERBB4, ERCC3, ERCC4, ETFB, EXOSC9, F8, FABP6, FANCG, FBN1, FBXW11, FBXW7, FBXW9, FGD2, FGF2, FGF20, FGF22, FGF23, FGF9, FGFR2, FKBP9, FOS, FRS2, FURIN, FZD2, FZD7, GAB2, GABRB2, GALNT14, GAS2, GBA3, GCG, GFPT1, GINS3, GJB5, GNAO1, GNAT1, GNAT2, GNB2, GNB4, GNB5, GNG10, GNG12, GNG13, GNG2, GNG3, GNG4, GNG5, GNG8, GNGT1, GNS, GP1BB, GPC4, GPI, GPR161, GPS1, GPX1, GRB2, GRIA3, GRIN1, GRIN2D, GSK3B, GSTM1, GTF2H3, GTF2H4, H1-5, H2AC14, H2AC4, H2AC7, H2AX, H2AZ1, H2BC12, H2BC12L, H2BC13, H2BC14, H2BC15, H2BC17, H2BC3, H2BC5, H2BC9, HBB, HCN3, HDAC6, HDC, HELZ2, HEY1, HHIP, HIF1A, HLA-DPA1, HLA-DQA1, HLA-DRB1, HLA-DRB5, HMGB1, HMGN1, HRH1, HS6ST2, HSD17B1, HSD17B12, HSP90AB1, HSPA1A, HSPA8, HSPB1, HSPG2, IFNA1, IFT80, IGFBP1, IGL, IGLL5, IKBKB, IKBKG, IL3RA, INO80B, IRAK1, IRF1, ITCH, ITGA8, ITGB3, ITPKB, ITPR3, JAML, KALRN, KARS1, KAT2A, KCND3, KCNJ11, KCNJ2, KCNU1, KDM6A, KIF9, KPNA1, KPNA4, KPNB1, KSR2, LAMA4, LAMC2, LCK, LCN9, LDHD, LDLR, LIG3, LMAN1, LMAN1L, LNPEP, LOC102724197, LRRFIP1, LTBP3, MAML2, MAP2K3, MAP3K3, MAPK1, MAPK13, MAPK3, MAPKAPK2, MC2R, MCCC2, MCM4, MCM8, MEF2A, MEF2D, MGST2, MIA3, MIB1, MMP2, MPC1, MRE11, MRI1, MRPL18, MRPL20, MRPL21, MRPL22, MTF1, MTMR4, MTRR, MYF5, MYH11, MYH15, NANS, NCOA1, NCOR2, NCSTN, NEK2, NELFA, NELFB, NKX2-2, NMT1, NR1H4, NR2C2, NR4A1, NRAS, NSMAF, NUP107, NUP133, NUP153, NUP205, NUP214, NUP35, NUP43, NUP50, NUP62, NUP85, NUP88, NUP98, OGN, OMD, OR10G7, ORC2, ORC3, ORC5, ORC6, PAK3, PALB2, PAN3, PAPPA2, PARP1, PCF11, PDCD1, PDE1A, PDE1C, PDE3A, PFKP, PFN1, PGA5, PGAM1, PI4K2A, PIGT, PIK3CG, PIK3R1, PLA2G2D, PLA2G4F, PLA2G5, PLCB2, PLCB3, PLCH1, PLPP3, PMVK, POLA1, POLD1, POLD2, POLD3, POLR2A, POLR2B, POLR2C, POLR2F, POLR2H, POLR2I, POLR2J, POLR2K, POLR3C, POLR3D, POLR3E, POLR3GL, POLR3K, PORCN, PPARD, PPFIA2, PPP1R12B, PPP2CA, PPP2CB, PPP2R1B, PPP2R2A, PPP2R5C, PPP2R5D, PRDM16, PRDX5, PRKAA1, PRKAA2, PRKACB, PRKACG, PRKAR1A, PRKCE, PRKRA, PSMA1, PSMA2, PSMA3, PSMA4, PSMA5, PSMA8, PSMB1, PSMB10, PSMB11, PSMB2, PSMB3, PSMB4, PSMB5, PSMB6, PSMB7, PSMB8, PSMB9, PSPH, PTGIS, PTPN11, PTPRC, RAB27A, RAB8A, RAC1, RAD51, RAD51B, RAF1, RASGRP1, RBBP4, RBX1, RDH16, RELB, RFC3, RFC5, RHOB, RHOG, RIPK1, RMI1, RNF111, RNPS1, RORA, RPA1, RPA2, RPL13, RPL14, RPL17, RPL19, RPL21, RPL23A, RPL24, RPS13, RPS27A, RPS6KA1, RPS6KA3, RRAGA, RRAGC, S100A12, S100B, SCN7A, SDC4, SDR9C7, SEC24D, SERPIND1, SERPINE2, SH3KBP1, SHC1, SLC16A3, SLC1A2, SLC25A17, SLC2A2, SLC35A1, SLC36A1, SLC39A6, SLC44A5, SLC6A14, SLC6A20, SLC7A5, SMAD4, SMO, SMURF2, SNRPE, SOCS1, SOCS3, SORBS1, SPCS1, SPTAN1, ST3GAL2, ST6GAL1, ST8SIA2, STAT3, STRAP, STX1A, STX1B, SYN3, TAS2R16, TAX1BP1, TBL1X, TCF7L2, TCN1, THEM4, THG1L, TICAM2, TLR3, TMOD4, TNFSF13B, TRADD, TRMT9B, TRPV1, TUBB1, TUBB2A, TUBB6, TXN, UBA52, UBB, UBC, UBE2D1, UCK2, UGT2B7, VCAN, VPS28, VPS37B, VTN, WARS2, WNT3A, WNT6, YWHAB, YWHAE, ZDHHC21

Column: pcbi.1004765.s016.xlsx-A_Reactome_gene_lists-NUP214
Genes (574): ABCC2, ABCC3, ABCG2, ACADM, ACOT7, ACSL5, ACVR2A, ADAMTS19, ADAMTS9, ADAMTSL1, ADAMTSL2, ADCY8, ADGRE2, ADORA3, ADRA2C, AGO2, AGO4, AGRN, AIMP2, AKR1A1, AKT1, AKT3, AMT, ANGPT1, ANXA1, AP1B1, AP1S1, AP2A2, AP2B1, AP2S1, APOA1, APP, AREG, ARHGAP12, ARHGAP26, ASB3, ATG13, ATP11A, ATP2A3, ATP6V1A, ATP6V1G1, ATP6V1G2, ATP6V1G3, ATRIP, AVP, AVPR1B, B3GNT2, B4GALT6, BAD, BANF1, BBS4, BCAN, BCAR1, BLM, BLOC1S6, BMF, BMX, BRAP, BRK1, BSND, BTC, BTRC, C2CD3, C5, CACNA1A, CACNB3, CACNG3, CALCA, CALM1, CAMK2A, CARM1, CASP3, CAT, CBLB, CCKBR, CCNA2, CCNE2, CCNT1, CCR10, CD247, CD3E, CD44, CD59, CD86, CDC14A, CDC23, CDC27, CDC42, CDH18, CDH6, CDH9, CDK5RAP2, CDKN2A, CDKN2C, CEACAM8, CENPI, CENPK, CEP41, CEP57, CEP70, CEP78, CERS3, CETP, CFL1, CHKB, CHMP4A, CHSY3, CHUK, CLDN9, CLVS1, CNGA4, CNKSR1, COL22A1, COL23A1, COL5A2, COL6A3, COX14, COX19, COX5A, CPD, CPNE1, CPT1A, CR1, CRCP, CRIPTO, CRK, CRKL, CSF2RA, CSF2RB, CSK, CSNK2A2, CTSA, CTSL, CUL1, CUL3, CXCL8, CYP11B1, CYP2C19, CYP4B1, DBF4, DBP, DCLRE1C, DDB2, DDIT4, DDX11, DEFB115, DEFB124, DHRS3, DLG1, DNA2, DNAJB6, DNAJC8, DOCK4, DPM2, DPP4, DSP, DUSP4, DVL3, DYNLL2, E2F1, EFNB3, EFTUD2, EGF, EGFR, EIF3A, EIF4A1, EIF4A3, EIF4G1, EIF4H, EIF5A, ELK1, ELL, ELMO1, ENPP1, ENY2, EP300, EPHB6, ERCC1, ERCC5, EREG, ETFDH, F13A1, FABP5, FANCI, FBXW9, FEN1, FGA, FGD1, FGD3, FGF20, FGF23, FGF3, FGFR1, FKBP9, FOLR1, FOS, FZD3, FZD8, GABRB3, GALNT15, GFPT1, GINS4, GJB6, GLA, GLP1R, GLRB, GNAT1, GNAT2, GNAT3, GNB3, GNB5, GNG10, GNG12, GNG13, GNG2, GNG3, GNG4, GNG5, GNG7, GNGT1, GNGT2, GOSR2, GP5, GPC5, GRB2, GRIA4, GRIN2A, GSK3B, GSN, GSTM2, GTF2A1, GTF2H1, GTF2H4, GTF2H5, GYG1, H1-2, H2AB1, H2AC14, H2AC4, H2AC6, H2AZ1, H2BC1, H2BC11, H2BC12L, H2BC13, H2BC14, H2BC15, H2BC17, H2BC5, H2BC9, H3-3A, H3C1, H4C1, HCN4, HDAC1, HDAC7, HERC2, HERPUD1, HEXA, HEY2, HGD, HLA-DPB1, HLA-DQA2, HLA-DRB3, HMGB1, HP, HPRT1, HRAS, HRH2, HS6ST3, HSBP1, HSD17B11, HSD17B3, HSD17B4, HSPA1B, HSPH1, IFNA10, IFT81, IGH, IHH, IKBKB, IKBKG, IL5, INO80C, IRAK1, IRAK2, IRF2, ISY1, ITGA1, ITGA9, ITGB5, ITK, ITPKC, KAT2B, KCNF1, KCNJ12, KCNJ3, KDM6B, KHSRP, KIF13A, KIFAP3, KLF4, KNL1, KPNA2, KPNA5, LAGE3, LAMA5, LAMC3, LAMTOR2, LARS1, LDLRAP1, LMAN1L, LMAN2, LSS, LTBP4, MALT1, MAML3, MAP2K4, MAP2K6, MAP3K7, MAPK1, MAPK14, MAPK3, MAPK4, MARK3, MCCC1, MCM5, MED1, MEF2C, MGST3, MIB2, MKNK1, MMP24, MNAT1, MPC2, MPL, MRC1, MRPL21, MRPL22, MRPL23, MTAP, MTERF1, MTX1, MVD, MYC, MYD88, MYF6, MYH14, MYH2, MYH3, MYO18A, NCAN, NCOA2, NELFB, NELFCD, NEU1, NEURL1, NKX6-1, NMT2, NR2C2AP, NRG1, NUP133, NUP153, NUP155, NUP210, NUP35, NUP37, NUP50, NUP54, NUP58, NUP85, NUP88, NUP93, OMD, OR10G8, ORC1, ORC3, ORC4, ORC6, OTUD7B, OVGP1, PACS1, PARN, PARP2, PCNA, PDCD1LG2, PDE1A, PDE1B, PDE3B, PDPK1, PEA15, PFN2, PGAM1, PGAM2, PI4K2B, PIGU, PIK3R1, PLA2G2E, PLA2G5, PLA2G6, PLCB3, PLCG1, PLCH2, PLG, PLK1, PLPP2, POLA1, POLA2, POLD2, POLD3, POLD4, POLR2B, POLR2C, POLR2D, POLR2G, POLR2I, POLR2J, POLR2K, POLR2L, POLR3D, POLR3E, POLR3F, POLR3H, POMC, POU2F1, PPFIA3, PPM1K, PPP2CA, PPP2CB, PPP2R1A, PPP2R5A, PPP2R5D, PRDM9, PRDX6, PREB, PRELP, PRKAA2, PRKAB1, PRKACG, PRKAR1A, PRKAR1B, PRKCH, PSMA1, PSMA2, PSMA3, PSMA4, PSMA5, PSMA6, PSMB1, PSMB10, PSMB11, PSMB2, PSMB3, PSMB4, PSMB5, PSMB6, PSMB7, PSMB8, PSMB9, PSMC1, PTGES3, PTGR1, PTPN11, PTPRJ, PYCR1, RAC1, RAD51AP1, RAD51C, RAD52, RAN, RASGRF1, RASGRP2, RBL1, RBM8A, RCHY1, RDH5, RFC4, RHO, RHOC, RICTOR, RMI2, RND1, RNF31, RPA1, RPA2, RPA3, RPL13A, RPL15, RPL18, RPL21, RPL22, RPL24, RPL26, RPS14, RPS27A, RPS6KA1, RPS6KA2, RPS6KA5, RRAGB, RRAGD, RXRA, S100B, SAA1, SC5D, SCN8A, SEC31A, SERPINE2, SERPING1, SGSH, SLC16A7, SLC1A3, SLC25A10, SLC27A2, SLC30A5, SLC35A2, SLC36A2, SLC39A7, SLC6A15, SLC6A6, SLC7A6, SMAD7, SNRPF, SOCS3, SORBS3, SOS1, SOX13, SPCS2, SPRY1, SPTBN1, SRC, SRRM1, SSTR3, ST3GAL3, ST6GAL2, ST8SIA3, STAT1, STRA6, STUB1, STXBP1, SV2A, SYT1, TARS1, TAS2R19, TAX1BP1, TBL1XR1, TCN2, TLR3, TLR4, TNF, TNFSF14, TNNC1, TP53RK, TRAF1, TRIB3, TRPV2, TUBB2A, TUBB2B, TXNRD1, UBB, UBC, UBE2C, UBE2D1, UBE2D2, UBE2E1, UMPS, VAV2, VPS36, VPS37C, WEE1, WNT7A, YARS2, YWHAE, ZBP1, ZNRF3

Column: pcbi.1004765.s016.xlsx-A_Reactome_gene_lists-NUP35
Genes (562): ABCC3, ABCC4, ABCG5, ABRAXAS1, ACADS, ACSL6, ACVR2B, ADAMTS2, ADAMTSL1, ADAMTSL2, ADAMTSL3, ADCY9, ADGRE3, ADRA1A, ADRB1, AGO3, AHCYL1, AKAP9, AKR7A2, AKT1, AKT1S1, ANGPT1, ANGPT2, AP1G1, AP1S2, AP2B1, AP2M1, APBA1, APIP, APLN, APOB, ARF1, ARHGAP15, ARHGAP28, ASB4, ATG14, ATP11B, ATP2B1, ATP6V1B1, ATP6V1G2, ATP6V1G3, ATP6V1H, AURKA, AVPR2, B3GNT3, BBS5, BCL2L11, BDKRB1, BET1, BGN, BIRC5, BMX, BRCA1, BRPF3, BTC, BTK, C5AR1, CACNA1C, CACNB4, CACNG4, CALCB, CALM1, CAMK2A, CAMK2B, CASP3, CC2D2A, CCL23, CCNB1, CCNE1, CCNT2, CCR2, CD19, CD28, CD3G, CDA, CDC14B, CDC16, CDC26, CDC37, CDCA5, CDH1, CDH2, CDH7, CDK1, CDK7, CDKN2B, CDKN2D, CENPK, CENPL, CEP43, CEP57, CEP63, CEP72, CERS4, CETN2, CFB, CFL1, CHMP2A, CHMP4B, CHPT1, CLCA1, CLDN1, CLPS, CLVS2, CNGB1, CNKSR2, CNOT9, COL23A1, COL24A1, COL5A3, COL6A5, COX16, COX20, COX5B, CPNE3, CPT2, CRB3, CREB1, CRK, CSF2, CSF2RB, CSGALNACT1, CSK, CSNK2B, CSTF1, CTNNA1, CTSB, CUL3, CXADR, CYFIP1, CYP11B2, CYP2C8, CYP4F11, DEFB116, DEFB125, DERL2, DHRS9, DHX36, DIS3, DLG3, DLK1, DNA2, DNAJC2, DNAJC6, DOCK5, DPM3, DUSP6, E2F1, ECT2, EFTUD2, EGFR, EIF3B, EIF4A2, EIF4B, EIF4G2, EIF4H, EIF5, EIF5A2, ELANE, ELL, ELOVL3, ENPEP, EP300, EPHA1, ERBB2, ERCC2, ERCC4, ERCC6, ESCO1, F5, FADD, FANCL, FASN, FAU, FBXO5, FBXW11, FGB, FGD2, FGD4, FGF1, FGF22, FGF23, FGF3, FGF4, FKBP9, FNTA, FUCA1, FUS, FYN, FZD1, FZD4, G6PD, GABRG2, GALNT16, GGT5, GJB7, GLB1, GMNN, GNA11, GNAT2, GNAT3, GNAZ, GNB4, GNG10, GNG11, GNG2, GNG3, GNG4, GNG5, GNG7, GNG8, GNGT2, GOSR2, GP9, GPC6, GRIK1, GRIN2B, GRIP1, GSK3A, GSTM3, GTF2A2, GTF2H2, GTF2H5, GYG2, H1-3, H2AB1, H2AC18, H2AC6, H2AC7, H2AX, H2BC1, H2BC11, H2BC12, H2BC12L, H2BC14, H2BC15, H2BC17, H2BC3, H2BC5, H2BC9, H3-3A, H3C1, H4C1, HDAC1, HDAC10, HDAC8, HEXB, HEYL, HLA-DQA1, HLA-DQB1, HLA-DRB4, HMGB1, HNMT, HPR, HRAS, HRH3, HSD17B12, HSD3B7, HSPA1L, HSPA5, HSPG2, HTR3A, IFNA14, IFT122, IFT88, IGL, IGLL5, IKBKB, IKBKG, IL5RA, IMPDH1, INO80D, IQCE, IRAK1, IRAK2, IRF3, ITGAV, ITGB1, ITGB6, JUN, KCNA1, KCNG1, KCNJ14, KCNJ4, KDM7A, KHSRP, KIF13A, KIFC1, KIFC3, KLF5, KPNA3, KPNA7, KRAS, LAMB1, LAMTOR3, LARS2, LAT, LCMT2, LIPC, LMAN2, LMAN2L, LMNA, LRPPRC, MAMLD1, MAP2K6, MAP3K14, MAP3K7, MAP3K8, MAPK1, MAPK11, MAPK14, MAPK3, MAPK6, MBD3, MBTPS1, MCCC2, MCM6, MFAP1, MINPP1, MKNK1, MMP25, MNAT1, MOV10, MRC2, MRPL18, MRPL22, MRPL23, MRPL24, MTERF1, MTX2, MVK, MYH3, MYH6, MYH9, MYOD1, NAGS, NAMPT, NCOA6, NCOR1, NCSTN, NELFCD, NELFE, NEU2, NEURL1B, NFKB1, NID1, NNT, NOD1, NOTCH1, NR1H4, NR2E1, NRAS, NRG2, NUP107, NUP153, NUP155, NUP160, NUP214, NUP37, NUP42, NUP43, NUP54, NUP62, NUP88, NUP93, NUP98, OR10G9, ORC2, ORC4, ORC5, OTULIN, P2RY12, PARD6A, PCNA, PDE1B, PDE1C, PDE5A, PDE6A, PDHA1, PDPK1, PGAM2, PGK1, PI4KA, PIAS1, PIGV, PIK3CA, PIK3R2, PLA2G2F, PLA2G6, PLBD1, PLCZ1, POLA2, POLD1, POLD3, POLD4, POLE, POLR2C, POLR2D, POLR2E, POLR2H, POLR2J, POLR2K, POLR2L, POLR3A, POLR3E, POLR3F, POLR3G, POLR3K, PPFIA4, PPM1L, PPP2CA, PPP2CB, PPP2R1A, PPP2R1B, PPP2R5B, PPP2R5E, PPT1, PRELP, PRKAB1, PRKAB2, PRKACA, PRKAR1A, PRKAR1B, PRKAR2A, PRKCQ, PROS1, PRPF6, PSMA1, PSMA2, PSMA3, PSMA4, PSMA5, PSMA6, PSMA7, PSMB10, PSMB11, PSMB2, PSMB3, PSMB4, PSMB5, PSMB6, PSMB7, PSMB8, PSMB9, PSMC1, PSMC2, PTGIS, PTPN11, PYCR2, RAC1, RAD51B, RAD51D, RAD9A, RASGRF2, RBBP4, RBL2, REV1, RFC5, RGMA, RHOG, RICTOR, RLN1, RNPS1, ROCK1, RPA2, RPA3, RPL14, RPL17, RPL18A, RPL22, RPL23, RPL26, RPL26L1, RPS15, RPS27A, RPS6KA2, RPS6KA3, RRAGC, RRN3, RTEL1, SAA1, SAR1B, SCN9A, SCP2, SDC1, SDR16C5, SERPINE1, SFTPA1, SGF29, SHC1, SHMT1, SIRT1, SLC16A1, SLC16A8, SLC1A4, SLC30A6, SLC35A3, SLC38A1, SLC39A8, SLC6A18, SLC7A1, SLC7A7, SNAPC1, SNRPG, SNW1, SOD1, SOS1, SOX17, SPAM1, SPCS3, SPRY2, SQLE, SQOR, SRSF1, ST3GAL4, ST6GALNAC1, ST8SIA6, STAT1, STAT3, SUPT4H1, SV2B, SYT1, TAP1, TARBP2, TAS2R20, TBK1, TBX5, TCP1, TGFB1, THBD, THEM4, TLN1, TLR4, TLR5, TNFAIP3, TNFSF15, TNNC2, TPRKB, TRA, TRAF2, TRPV3, TTR, TUBB2B, TUBB3, UBC, UBE2D1, UBE2D2, UBE2D3, UNC13B, UPB1, VARS1, VDAC1, VPS37A, VPS37D, VWF, WASL, WNT7B, XPO1, YES1, YWHAB, YWHAG, ZIC3

Column: pcbi.1004765.s016.xlsx-A_Reactome_gene_lists-NUP37
Genes (550): ABCC4, ABCC5, ABCG8, ACADVL, ACOT8, ADAM10, ADAMTS20, ADAMTSL2, ADAMTSL3, ADAMTSL4, ADM, ADRA1B, ADRB2, AGK, AGO4, AKAP13, AKR7A3, AKT1, AKT2, ANGPT4, AP1M1, AP1S3, AP2M1, AP2S1, APBB1IP, APLNR, APOE, ARFGAP1, ARG1, ARHGAP17, ARHGAP29, ARHGEF9, ASB5, ATG16L1, ATP11C, ATP2B2, ATP6V1B2, ATP6V1G3, ATP6V1H, AURKB, B3GNT4, BBS7, BDKRB2, BLZF1, BMP1, BRCA2, BTRC, BUB1, C5AR2, CACNA1D, CACNG8, CALCR, CALM1, CALR, CAMK2A, CAMK2B, CAMK2D, CAMP, CASP2, CASP3, CASP6, CAVIN1, CCNB2, CCND1, CCNE2, CCP110, CCR3, CCR5, CD22, CD4, CD40, CD44, CDC20, CDC27, CDC42, CDCA8, CDH24, CDH8, CDK2, CDK8, CDKN2C, CEBPB, CENPF, CENPL, CENPM, CEP63, CEP70, CEP76, CERS5, CFD, CHMP4C, CHRM1, CKAP5, CLCA2, CLDN10, CLINT1, CLTA, CMA1, CMPK1, CNOT12, COL24A1, COL25A1, COL6A1, COL6A6, COX18, COX4I1, COX6A1, CPNE1, CPNE6, CREBBP, CRK, CSF2, CSF2RA, CSGALNACT2, CSK, CSTF2, CTBP1, CTNNB1, CTSC, CTSZ, CUBN, CUL1, CUL3, CYFIP1, CYFIP2, CYP17A1, CYP2C9, CYP4F2, CYS1, DAB2IP, DEFB126, DHH, DHX9, DLG4, DLL1, DNAJB11, DNAJC7, DNM2, DOCK6, DOK2, DUSP7, EIF3C, EIF4B, EIF4E, EIF4G3, EIF5B, EME1, EP300, EP400, EPHA10, ERBB2, ERBB3, ERCC3, ERCC8, ERO1A, ESCO2, EXO1, F10, F11R, F8, FANCM, FAU, FBXW11, FCER1G, FGD1, FGD3, FGF10, FGF23, FGF4, FGF5, FGFR1OP2, FGG, FLAD1, FNTA, FURIN, FUT3, FZD2, FZD5, FZR1, GABRG3, GALNT18, GAS2, GFPT1, GGT6, GJC1, GLB1L, GLS, GNA14, GNAS, GNAT3, GNAZ, GNB5, GNG11, GNG12, GNG3, GNG4, GNG5, GNG7, GNG8, GNGT1, GRIK2, GRIN1, GRIN2C, GRIP2, GRK2, GSK3A, GSTM4, GTF2B, GTF2F1, GTF2H3, GTF3A, GUSB, GYS1, GZMB, H1-4, H2AC14, H2AC18, H2AC20, H2AC7, H2AX, H2AZ1, H2BC11, H2BC12, H2BC13, H2BC15, H2BC17, H2BC3, H2BC9, H3-3A, H3C1, H4C1, HCK, HDAC1, HDAC11, HDAC2, HDAC9, HDGF, HIF1A, HLA-DQA2, HLA-DQB2, HLA-DRB5, HPD, HPX, HRH4, HSD17B3, HSF1, HSPA2, HSPG2, HTR3B, IFNA16, IFT140, IGFBP1, IKBKB, IKBKG, IMPDH2, INO80E, IRAK1, IRAK2, IRAK4, IRF7, ITCH, ITGAX, ITGB8, ITPR1, ITSN1, JAK1, KCNA10, KCNG2, KCNJ15, KCNJ5, KERA, KIF13A, KIF17, KIFC3, KLC1, KLKB1, KPNA4, KPNB1, KRAS, LAMB2, LCK, LEP, LIG1, LIMK1, LMAN2L, LMNB1, LONP2, LPA, MAP2K1, MAP2K7, MAP3K7, MAPK11, MAPK14, MAPK3, MAX, MBTPS2, MCFD2, MCM7, METTL1, MFAP2, MFNG, MMAA, MMP3, MNAT1, MRPL23, MRPL24, MRPL27, MT-CO1, MYD88, MYH4, MYH8, MYL12B, MYOG, NCBP1, NCF1, NCK1, NCOA1, NCOR1, NCOR2, NDST1, NEFL, NELFE, NEU3, NEURL1, NFKB2, NFYA, NID2, NOD2, NOTCH1, NQO1, NR2E3, NR5A2, NRAS, NRG3, NUDT10, NUP133, NUP155, NUP160, NUP188, NUP35, NUP43, NUP50, NUP58, NUP62, NUP85, NUP93, NUP98, OGDH, OR10H1, ORC3, ORC5, ORC6, P2RY1, PABPC1, PAM16, PAQR3, PCNA, PDE1C, PDE6B, PDE9A, PDHB, PFN1, PGK1, PHF2, PI4KB, PIAS3, PIGW, PIK3R1, PIK3R3, PLA2G4A, PLB1, PLCG1, PLD4, PNPLA8, POLD1, POLD2, POLD4, POLE, POLE2, POLR2A, POLR2D, POLR2E, POLR2F, POLR2I, POLR2K, POLR2L, POLR3B, POLR3F, POLR3G, POLR3GL, POM121, PPP2CA, PPP2CB, PPP2R1A, PPP2R5A, PPP2R5C, PPT2, PRKAB2, PRKACA, PRKACB, PRKAG1, PRKAR1B, PRKAR2A, PRKAR2B, PRKD1, PRPF8, PSMA2, PSMA3, PSMA4, PSMA5, PSMA6, PSMA7, PSMA8, PSMB11, PSMB2, PSMB3, PSMB4, PSMB5, PSMB6, PSMB7, PSMB8, PSMB9, PSMC1, PSMC2, PSMC3, PTGES3, PTGIS, PTK2, PTPN11, PTPN6, PYCR3, RAB3A, RAD51C, RAD9A, RAD9B, RAF1, RASGRP1, RBBP5, RBBP8, RBCK1, REV3L, RGMB, RND1, ROBO1, ROCK2, RPA1, RPA3, RPL15, RPL18, RPL19, RPL23, RPL23A, RPL26L1, RPL27, RPS15A, RPS27A, RPS6KA1, RPS6KA3, RPS6KA4, RPS6KB2, RRAGD, RXRA, SDC2, SEC22B, SFTPA2, SHARPIN, SKI, SLBP, SLC16A3, SLC18A1, SLC1A5, SLC27A2, SLC30A7, SLC35B2, SLC35D2, SLC38A2, SLC40A1, SLC6A19, SLC7A10, SLC7A8, SMARCD3, SNAPC2, SOD2, SOS1, SOX2, SP1, SPTA1, SRSF11, SSB, SSRP1, ST6GAL1, ST6GALNAC2, STAM, STAT2, STAT5A, SUOX, SUPT5H, SV2C, TAB1, TAF1A, TAP2, TAS2R3, TBXA2R, TCF7L2, TEAD1, TFDP1, TGFBR1, TICAM1, TLR6, TM7SF2, TMLHE, TNFAIP3, TNFRSF10A, TNFRSF1A, TNFSF18, TNNI1, TOP3A, TPM1, TRAF6, TRB, TRDMT1, TRIB3, TRIM25, TRPV4, TTC8, TUBB3, TUBB4A, TYK2, UBA52, UBE2D3, UBE2E1, UBE2N, UCHL5, UNC13B, UPP1, USP2, USP9X, VAMP2, VPS37B, VPS4A, VTN, WARS1, WNT8A, XPO5, XRCC1, YWHAH, ZAP70, ZFYVE16, ZNF473, ZP1

Column: pcbi.1004765.s016.xlsx-A_Reactome_gene_lists-NUP43
Genes (527): ABCC5, ABCC6, ABHD10, ABRAXAS1, ACAT1, ACOT9, ADAM12, ADAMTS3, ADAMTSL3, ADAMTSL4, ADAMTSL5, ADM2, ADRA1D, ADRB3, AGER, AGMO, AHCYL1, AKAP9, AKR7L, AKT2, AKT3, ANXA2, AP1M2, AP2A1, AP2S1, APBA1, APOL1, APP, ARAF, ARFGAP3, ARG2, ARHGAP18, ARHGAP30, ARL6IP5, ASB6, ATG3, ATP12A, ATP2B3, ATP6V1C1, ATP6V1H, B3GNT7, B9D2, BBS9, BMP10, BORA, BRAF, BRCC3, BUB1B, C3, CACNA1E, CALCRL, CALM1, CALU, CAMK2A, CAMK2D, CAMK2G, CANX, CASP3, CASP6, CASP7, CAV1, CCK, CCN2, CCR4, CCT2, CD247, CD28, CD40LG, CD8B, CDC16, CDC23, CDC42EP2, CDCA5, CDH3, CDH9, CDK4, CDKN1A, CDKN2D, CEMIP, CENPA, CENPM, CENPN, CEP70, CEP72, CEP78, CERS6, CFH, CHMP6, CHRM3, CLASP1, CLDN11, CLTA, CLTB, COL12A1, COL25A1, COL26A1, COL6A2, COL9A1, COX19, COX5A, COX6B1, CPAP, CPNE3, CPNE7, CRKL, CSF2RA, CSF2RB, CSPG4, CSTF3, CTNNB1, CTNND1, CTPS1, CTSD, CUL1, CUL3, CXCL8, CYBA, CYFIP2, CYP19A1, CYP2D6, CYP4F22, DAB2IP, DEFB118, DEFB127, DISP2, DLG4, DLL4, DNAJB9, DNAJC6, DNM1, DOCK1, DOCK7, DTNBP1, ECSIT, EEF1A1, EGF, EIF3D, EIF4E, EIF4G1, ELOVL1, EME2, EPC1, EPHA2, ERBB3, ERBB4, ERCC1, ERCC4, ERO1B, ESAM, EXOC1, F2, F7, FABP1, FAU, FCGR1A, FEN1, FGA, FGD2, FGD4, FGF16, FGF3, FGF5, FGF6, FGF8, FGFR2, FN1, FNTB, FOS, FPGS, FUS, FUT8, FYN, FZD3, FZD6, GABRQ, GALNT2, GFPT2, GGT7, GJC2, GLS2, GLTP, GNA15, GNAZ, GNB1, GNG10, GNG12, GNG13, GNG4, GNG5, GNG7, GNG8, GNGT1, GNGT2, GPS1, GRIK3, GRIN2B, GRIN2D, GSN, GSTM5, GTF2E1, GTF2F2, GTF2H4, GTF3C1, GXYLT1, GYS2, H2AC14, H2AC18, H2AC20, H2AC21, H2AC4, H2AZ1, H2BC1, H2BC11, H2BC12, H2BC12L, H2BC13, H2BC14, H2BC17, H2BC21, H2BC5, H3C1, H4C1, HDAC1, HDAC2, HDGF, HES1, HLA-A, HLA-DQB1, HLA-DRA, HSD3B1, HSP90AA1, HSPA12A, HSPA6, HTR1A, HTR3C, HYOU1, IDO1, IFNA17, IFT172, IGL, IGLL5, IKBKB, IKBKE, INS, IRAK1, IRAK2, IRAK4, ITGB1, ITPR1, ITPR2, JAK2, JUN, KALRN, KAT2A, KCNA2, KCNG3, KCNJ16, KCNJ6, KIF3A, KIFC3, KLC2, KNG1, KPNA5, LAMB3, LCP2, LDLR, LIMK2, LONP2, LOX, LPL, LRRFIP1, LUM, MAD2L1, MAP2K2, MAP2K3, MAP3K7, MAPK12, MAPK8, MAPKAPK2, MAPKAPK5, MAPT, MARS2, MAVS, MCFD2, MCM10, MCM8, MCOLN1, MCRS1, MDM2, MED1, MFAP3, MKNK1, MMACHC, MMP1, MMP7, MRPL24, MRPL27, MRPL28, MT-CO2, MTA1, MUS81, MYH6, MYL1, MYL6, NAPA, NCBP2, NCF2, NCKAP1, NCOA2, NCOR2, NDST2, NEDD4L, NEO1, NEU4, NEURL1B, NFATC1, NFKB1, NFKBIA, NFYB, NOP56, NR1D1, NR2F1, NRG4, NSUN2, NT5C, NUDT11, NUMB, NUP153, NUP160, NUP188, NUP205, NUP37, NUP42, NUP50, NUP54, NUP58, NUP85, NUP88, NUP98, OAZ1, ONECUT1, OR10H2, ORC4, ORC6, PABPC1, PATJ, PDE6G, PDHA1, PDHX, PDPK1, PEBP1, PHF8, PIGX, PIK3C2A, PIK3CA, PIK3R2, PIK3R5, PKLR, PLA2G4A, PLA2G4B, PLBD1, PLCG1, PMPCA, POLD1, POLD2, POLD3, POLE2, POLR2A, POLR2B, POLR2E, POLR2F, POLR2G, POLR2J, POLR2L, POLR3C, POLR3G, POLR3GL, POLR3H, PPP2CB, PPP2R1A, PPP2R1B, PPP2R5B, PPP2R5D, PRICKLE1, PRIM1, PRKACA, PRKACB, PRKACG, PRKAG1, PRKAG2, PRKAR2A, PRKAR2B, PRKCA, PRKG1, PSMA1, PSMA3, PSMA4, PSMA5, PSMA6, PSMA7, PSMA8, PSMB1, PSMB2, PSMB3, PSMB4, PSMB5, PSMB6, PSMB7, PSMB8, PSMB9, PSMC1, PSMC2, PSMC3, PSMC4, PTEN, PTPN1, PTPN11, RAD23A, RAD51D, RAD9B, RAE1, RASGRP2, RBBP7, RBBP8, RFC1, RIMS1, RIPK1, RIPK2, RLN1, RMI1, RNPC3, ROBO1, ROBO2, ROCK1, RPA2, RPL10, RPL17, RPL18A, RPL21, RPL23A, RPL24, RPL27, RPL27A, RPS10, RPS16, RPS27A, RPS6KA2, RPS6KA5, RXRA, SDC3, SEC23A, SEMA4D, SFTPB, SGMS1, SKIL, SLC16A8, SLC18A2, SLC1A6, SLC27A5, SLC30A8, SLC35B3, SLC38A3, SLC41A1, SLC6A2, SLC7A11, SLC7A9, SMPD2, SNAPC3, SNRPB, SOD3, SOX3, SP1, SPTAN1, SRC, SREBF1, SRSF2, SSRP1, ST3GAL1, ST6GALNAC2, ST6GALNAC3, STAM2, STAT1, STAT5B, STK11, SUPT16H, SYT1, TAB2, TAF1B, TAPBP, TAS2R30, TEAD2, TECR, TFDP1, TFDP2, TGFBR2, TLR3, TNFRSF10B, TNFSF4, TNNI2, TPM2, TRA, TRADD, TRAF3, TRIM25, TRIT1, TRPV5, TSC2, TST, TUBB4A, TUBB4B, TYK2, UBA52, UBB, UBE2V1, UPP2, USP15, USP21, VAMP2, VAV1, VEGFA, VPS37C, VPS4B, WNT8B, WRN, YARS1, YWHAQ, ZP2

Column: pcbi.1004765.s016.xlsx-A_Reactome_gene_lists-NUP50
Genes (516): ABCC6, ABCC8, ABHD14B, ACER1, ACOX1, ADAM17, ADAMTS4, ADAMTSL4, ADAMTSL5, ADORA1, ADRA2A, AGO1, AGPAT1, AGT, AIM2, AKT1, AKT3, ALDH1A1, ALKBH8, ANGPT1, AP1S1, AP2A2, APBB1IP, APP, ARHGAP19, ARHGAP31, ARHGEF9, ARRB1, ASB7, ASL, ATG4A, ATP13A1, ATP2B4, ATP6V1C2, AVP, B3GLCT, B4GALT1, BABAM1, BABAM2, BCHE, BMP2, BRAP, BTRC, BUB3, C2CD3, C3AR1, CACNA2D2, CAMK2A, CAMK2B, CAMK2G, CAP1, CASP7, CASP8, CASP9, CBY1, CCKAR, CCNH, CCR5, CCT3, CD28, CD59, CD79A, CD81, CDC20, CDC23, CDC25A, CDC42EP3, CDCA8, CDH4, CDK9, CDKN1B, CDT1, CENPC, CENPN, CENPO, CEP131, CEP72, CEP76, CERT1, CETN2, CFHR3, CGA, CHD3, CHMP7, CHP1, CHRM5, CLCA4, CLDN1, CLDN12, CLTB, CLTC, CNTRL, COL13A1, COL26A1, COL27A1, COL6A3, COL9A2, COX20, COX5B, COX6C, CP, CPNE6, CRLS1, CSF2, CSF2RB, CSK, CSPG5, CTDP1, CTNNBIP1, CTPS2, CTSE, CYBB, CYP1A1, CYP2E1, CYP4F3, DAB2IP, DEFB119, DEFB128, DLG4, DNAJC3, DNASE2, DNER, DNM2, DOCK1, DOCK8, DUSP1, DYNC2H1, ECT2, EGFR, EHMT1, EIF3E, EIF4EBP1, ELK1, ELMO1, ELOVL2, EP300, EPHA3, ERBB4, ERCC1, ERCC2, ERCC5, EREG, EXOC1, EXOC2, EXOSC1, F11R, F7, FABP12, FASLG, FBXL3, FBXO5, FEN1, FGB, FGD3, FGF17, FGF4, FGF6, FGF7, FGF8, FGF9, FGFR3, FTH1, FURIN, FZD4, FZD7, FZR1, GABRR1, GALNT3, GEN1, GJD2, GLB1, GLYAT, GM2A, GNA12, GNAI1, GNAT1, GNB1, GNB2, GNG11, GNG13, GNG2, GNG5, GNG7, GNG8, GNGT1, GNGT2, GOLGA2, GPI, GRB2, GRIK4, GSTO1, GTF2E2, GTF2F1, GTF2H1, GTF2H5, GTF3C2, GXYLT2, H1-0, H2AC18, H2AC20, H2AC4, H2AC6, H2BC1, H2BC12, H2BC12L, H2BC13, H2BC14, H2BC15, H2BC21, H2BC26, H2BC3, H2BC5, H2BC9, H3-3A, H3C1, H4C1, HAT1, HDAC2, HDAC3, HERC2, HES5, HK1, HLA-DQB2, HLA-DRB1, HMGB1, HNRNPA0, HRAS, HSD3B2, HSP90B1, HSPA12B, HSPA5, HSPA8, HSPG2, HTR1B, HTR3D, IDO2, IFNA2, IFT52, IGL, IKBKG, INSR, IQGAP1, IRAK2, IRAK4, IRF7, ITGB3, ITPR2, ITPR3, JAK3, JUP, KAT2B, KCNA3, KCNG4, KCNJ2, KCNJ9, KDELR3, KHSRP, KIF3B, KIF7, KLC3, KPNA7, LAMC1, LCK, LONP2, LOXL1, LPL, MAGED1, MAP2K1, MAP2K4, MAP3K8, MAPK1, MAPK13, MCM2, MED1, MET, MFAP4, MIA3, MMADHC, MMP10, MMP8, MRPL27, MRPL28, MRPL3, MT-CO3, MTA2, MTF1, MTTP, MYD88, MYH7, MYL10, MYL9, MYO18A, MYO6, NAPB, NARS1, NCF4, NCK1, NCKAP1L, NCOA6, NDST3, NEDD8, NELFA, NFATC2, NFKBIB, NFRKB, NFYC, NMT1, NOD1, NOP56, NOTCH2, NPL, NR1H4, NR2F6, NRF1, NT5C1A, NTN3, NUDT3, NUP107, NUP155, NUP188, NUP205, NUP210, NUP214, NUP42, NUP43, NUP54, NUP58, NUP62, NUP88, NUP93, OAZ2, OCLN, OGN, ONECUT3, OR10H3, ORC1, ORC5, PALS1, PDHB, PDK1, PF4, PGR, PIK3C2B, PIK3R1, PIK3R3, PIK3R6, PKM, PLA2G4D, PLAUR, PLK1, PMPCB, PNPLA8, POLA1, POLD2, POLD3, POLD4, POLK, POLN, POLR2B, POLR2C, POLR2F, POLR2G, POLR2H, POLR2K, POLR3D, POLR3GL, POLR3H, POLR3K, POM121, PPEF1, PPP2CA, PPP2R1A, PPP2R1B, PPP2R5A, PPP2R5C, PPP2R5E, PRIM1, PRIM2, PRKACA, PRKACB, PRKACG, PRKAG2, PRKAG3, PRKAR1A, PRKAR2B, PRKCA, PRKCD, PRKG2, PSEN2, PSMA2, PSMA4, PSMA5, PSMA6, PSMA7, PSMB1, PSMB10, PSMB3, PSMB4, PSMB5, PSMB6, PSMB7, PSMB8, PSMB9, PSMC1, PSMC2, PSMC3, PSMC4, PSMC5, PTPN11, RAD23B, RAD9A, RAN, RAP1A, RBBP8, RFC2, RMI2, RNF31, RNGTT, ROBO3, ROCK2, RPA3, RPL10, RPL10A, RPL18, RPL19, RPL22, RPL24, RPL26, RPL27A, RPL28, RPS10, RPS11, RPS17, RPS6KA3, RPS6KA6, SCP2, SDC4, SEC24A, SERPINH1, SETD1A, SF3B1, SFTPC, SGMS2, SHC1, SIAH1, SKIC2, SLC17A7, SLC1A7, SLC22A1, SLC35B4, SLC38A4, SLC41A2, SLC6A20, SLC7A2, SMAD2, SMPD3, SNAPC4, SNRPD3, SOX4, SPN, SPRY2, SPTB, SRC, SRSF3, ST3GAL2, ST6GALNAC3, ST6GALNAC4, STAT3, STEAP2, STING1, STRADA, STX1A, SUPT16H, SUPT4H1, SYK, SYNJ1, SYT2, TAB1, TAB3, TAF1A, TAF1C, TAS2R31, TBL1X, TDRD1, TEAD3, TECRL, TFDP1, TFDP2, TNFSF10, TNNI3, TOP2A, TPM3, TRAF1, TRB, TRIM25, TRMT1, TRPC3, TRPV6, TUBB4B, TUBB6, TXN, UBA52, UBA7, UBC, USP18, USP4, VAV2, VHL, VPS37D, VTA1, WNT9A, XPO1, XRCC2, YWHAB, YWHAZ, ZP3

Column: pcbi.1004765.s016.xlsx-A_Reactome_gene_lists-NUP54
Genes (499): ABCC8, ABCC9, ABHD3, ACER2, ACSBG1, ADAMTS5, ADAMTSL5, ADCY1, ADORA2A, ADRA2B, AFDN, AGO2, AGPAT2, AGTR1, AKAP9, AKT1S1, ALCAM, ALDH1B1, ALYREF, AP1S2, AP2A1, AP2B1, APH1A, APOA1, ARCN1, ARHGAP20, ARHGAP32, ARL6IP5, ARRB2, ASB8, ASMT, ASPSCR1, ATG4B, ATP13A2, ATP2C1, ATP6V1D, AVPR1A, B3GLCT, B4GALT2, BANF1, BMP4, BRAF, BRIP1, BRS3, BUB1, C5, CACNB2, CALM1, CAMK2B, CAMK2D, CARM1, CASP1, CASP8, CASP9, CAV1, CBL, CCDC88C, CCKBR, CCNT1, CCR6, CCT4, CD36, CD4, CD79B, CD8A, CDC23, CDC25C, CDC26, CDC42EP5, CDH5, CENPA, CENPE, CENPO, CENPP, CEP135, CEP76, CEP78, CFI, CFP, CHD4, CHPF, CHUK, CKAP5, CKS1B, CLCN1, CLDN10, CLDN14, CLTC, CLTCL1, CMAS, COL14A1, COL27A1, COL28A1, COL6A5, COL9A3, COX4I1, COX6A1, COX7A2L, CPNE7, CPTP, CRH, CSF2RA, CSK, CSNK1D, CTSF, CUL3, CUL5, CYBRD1, CYP1A2, CYP2F1, CYP4A11, CYP4F8, CYSLTR1, DCK, DCN, DEFB121, DEFB129, DGAT1, DHX38, DLG4, DNM2, DNM3, DOCK9, DTX1, DUSP1, DUSP10, DYNLL1, DZIP1, EDEM1, EHMT2, EIF3F, EIF4G1, ELMO1, ELMO2, ELOVL3, EPHA4, ERBB2, ERCC3, ERCC4, EREG, EXOC2, EXOC3, EXOSC2, F2, F9, FABP2, FADD, FGD1, FGD4, FGF1, FGF18, FGF5, FGF7, FGF8, FGF9, FGFR3, FGFR4, FGG, FKBP4, FLNB, FTL, FZD5, FZD8, FZR1, GABRR2, GALNT4, GEN1, GINS1, GJD3, GLYATL1, GMPPA, GNA13, GNAI2, GNB1, GNB2, GNB3, GNG12, GNG2, GNG3, GNG7, GNG8, GNGT1, GNGT2, GORASP1, GPHN, GPS1, GPX2, GRIK5, GSTO2, GTF2A1, GTF2F1, GTF2F2, GTF2H2, GTF3C3, H1-1, H2AC18, H2AC20, H2AC4, H2AC6, H2AC7, H2AX, H2BC1, H2BC11, H2BC13, H2BC14, H2BC15, H2BC17, H2BC21, H2BC3, H2BC9, H3-3A, H3-4, H3C15, H4C1, HCFC1, HDAC3, HDAC4, HEXA, HEY1, HK2, HLA-DRA, HLA-DRB3, HMGN1, HNRNPA1, HPSE, HSPA13, HSPH1, HTR1D, HTR3E, HYOU1, IBSP, ICAM2, IFNA21, IFT57, IGLL5, IKBKB, IL2, IL4I1, INPP5D, IRAK1, IRAK3, IRF7, ITGB5, ITPR1, ITPR3, ITSN1, JUN, KCNA4, KCNH1, KCNJ3, KIF3C, KLC4, KLHDC3, KPNB1, LAMC2, LAT, LGMN, LOXL2, LRAT, LTF, MAML1, MAP2K3, MAP2K6, MAPK1, MAPK14, MAPK3, MAPK8, MCM3, MED10, MFAP5, MMP11, MMP9, MRPL28, MRPL3, MRPL30, MT-CYB, MTA3, MTR, MVD, MYH10, MYH7B, MYL12A, NAPA, NAPG, NARS2, NCKIPSD, NCOR1, NCOR2, NDST4, NELFB, NFATC3, NFYA, NGEF, NLRP4, NOD2, NOP56, NR3C1, NRAS, NSF, NT5C1B, NUDT4, NUMB, NUP133, NUP160, NUP205, NUP210, NUP214, NUP42, NUP50, NUP62, NUP85, NUP93, NUP98, OAZ3, OMD, OPRM1, OR10H4, ORC2, ORC6, P4HB, PABPC1, PACS1, PAK1, PARD3, PARN, PARP1, PAX4, PDHX, PDIA3, PDK2, PF4V1, PFDN1, PGM3, PIK3C2G, PIP4K2A, PKP1, PLA2G5, PLCG1, PMAIP1, POLA2, POLD3, POLD4, POLE, POLR2C, POLR2D, POLR2G, POLR2H, POLR2I, POLR2L, POLR3E, POLR3H, POLR3K, POM121, PPP2CA, PPP2CB, PPP2R2A, PPP2R3B, PPP2R5B, PPP2R5D, PRIM2, PRKACB, PRKACG, PRKAG3, PRKAR1B, PRKCA, PRKCB, PRKCG, PRL, PSEN2, PSENEN, PSMA1, PSMA3, PSMA5, PSMA6, PSMA7, PSMA8, PSMB10, PSMB11, PSMB2, PSMB4, PSMB5, PSMB6, PSMB7, PSMB8, PSMB9, PSMC1, PSMC2, PSMC3, PSMC4, PSMC5, PSMC6, PTGIS, PTPN11, RAC1, RAD9B, RAE1, RANBP1, RAP1B, RBX1, RFC1, RFC2, RFC3, RHEB, RNF135, RNMT, RPA1, RPL10A, RPL11, RPL18A, RPL21, RPL23, RPL26, RPL26L1, RPL28, RPL29, RPS11, RPS12, RPS18, RPS27A, RPS6KA6, RRAS, RTEL1, RUVBL1, SAMM50, SEC24B, SERPINH1, SETD1B, SF3B2, SFTPD, SGPL1, SH3GL2, SIAH2, SLC18A2, SLC20A1, SLC22A11, SLC25A1, SLC27A2, SLC35C1, SLC38A5, SLC6A3, SLC7A3, SLIT2, SLX1A, SMAD3, SNAPC5, SNRPE, SOS1, SOX6, SPAG9, SPHK1, SPTBN1, SRC, SRSF4, ST3GAL3, ST6GALNAC4, ST6GALNAC5, STAT5A, STEAP3, STRADB, SUPT4H1, SUPT5H, TAB2, TAF1B, TAF1D, TAS2R38, TBL1XR1, TBP, TCIRG1, TDRD12, TEAD4, TGIF1, TLN1, TNFRSF21, TNNT1, TNRC6A, TPM4, TRADD, TRAF2, TRAF6, TRMT10A, TRPC6, TUBB6, TWNK, TXN2, TXNRD1, UBA52, UBB, UBE2B, VAMP2, VAV3, VBP1, VCAN, VPS4A, WNT9B, XIAP, XRCC3, ZBP1, ZFYVE9, ZP4
